Paper: PMC3913317
Gene lists read by software from the paper's tables and supplementary files (Rummagene). Names were converted to human gene symbols, whatever the organism studied; row order is not kept.

Column: 1465-9921-15-5.nxml--Unnamed_0
Caption: Analyte levels were compared between controls and resistant cases, Table **4**  Serum biomarkersProteasesMMP-2MMP-3MMP-7MMP-8MMP-9MMP-12MMP-13Anti-proteasesTIMP-2TIMP-3
Genes (8): MMP12, MMP13, MMP2, MMP3, MMP7, MMP8, MMP9, TIMP3
